Paper: PMC11839989 (part 2 of 4)
Source: Rummagene, which extracts columns of genes from supplementary tables. Genes are given as human symbols even where the study used another organism, and not in the table's order.

Column: 41467_2025_56896_MOESM19_ESM.xlsx-supplementary_dataset_17-Unnamed_1
Genes (2447): A1BG, A2M, AAMDC, AARS1, ABCB7, ABCC1, ABCE1, ABCF1, ABHD10, ABHD11, ABHD14B, ABHD16A, ABLIM1, ABLIM2, ABRAXAS2, ACAA1, ACAA2, ACACB, ACAD8, ACAD9, ACADM, ACADS, ACADSB, ACADVL, ACAT1, ACE, ACIN1, ACLY, ACO1, ACO2, ACOT11, ACOT13, ACOT2, ACOT9, ACP1, ACSF2, ACSL1, ACSL3, ACSS1, ACSS2, ACSS3, ACTA1, ACTA2, ACTB, ACTC1, ACTG1, ACTN1, ACTN2, ACTN3, ACTN4, ACTR1A, ACTR1B, ACTR2, ACTR3, ACY1, ACYP2, ADD1, ADD3, ADH1B, ADH5, ADHFE1, ADIPOQ, ADIRF, ADK, ADPRHL1, ADPRS, ADSL, ADSS1, ADSS2, AFG3L2, AFM, AGA, AGBL1, AGK, AGL, AGPAT3, AGPS, AGRN, AGT, AHCY, AHNAK, AHSA1, AHSG, AHSP, AIDA, AIFM1, AIMP1, AIMP2, AK1, AK2, AK3, AK4, AK6, AKAP1, AKAP12, AKAP13, AKR1A1, AKR1B1, AKR1C2, AKR1C3, AKR7A2, AKT2, ALAD, ALB, ALDH1A1, ALDH1A2, ALDH1B1, ALDH1L1, ALDH2, ALDH3A2, ALDH4A1, ALDH5A1, ALDH6A1, ALDH7A1, ALDH9A1, ALDOA, ALDOC, ALPK3, ALYREF, AMBP, AMPD1, AMPD3, ANK1, ANK2, ANK3, ANKRD2, ANP32A, ANP32B, ANP32E, ANXA1, ANXA11, ANXA2, ANXA3, ANXA4, ANXA5, ANXA6, ANXA7, AOC3, AP1B1, AP2A1, AP2A2, AP2B1, AP4S1, APCS, APEH, APEX1, API5, APIP, APMAP, APOA1, APOA2, APOA4, APOB, APOC1, APOC3, APOD, APOE, APOH, APOL2, APOO, APOOL, APPL1, APRT, ARAF, ARCN1, ARF1, ARF6, ARHGAP1, ARHGAP10, ARHGAP17, ARHGAP18, ARHGDIA, ARHGDIB, ARIH1, ARL6IP5, ARL8A, ARL8B, ARPC2, ARPC3, ARPC4, ARPC5, ARPC5L, ART3, ASAH1, ASB2, ASPA, ASPH, ASPN, ASS1, ATAD1, ATAD3A, ATG4B, ATIC, ATL2, ATL3, ATOX1, ATP1A1, ATP1A2, ATP1B1, ATP1B3, ATP1B4, ATP2A1, ATP2A2, ATP2A3, ATP2B1, ATP2B2, ATP2B4, ATP5F1A, ATP5F1B, ATP5F1C, ATP5F1D, ATP5ME, ATP5MF, ATP5MG, ATP5MJ, ATP5MK, ATP5PB, ATP5PD, ATP5PF, ATP5PO, ATP6V1A, ATP6V1B2, ATP6V1E1, ATP6V1G1, ATPAF1, ATPAF2, ATXN10, AUH, AZGP1, BABAM1, BABAM2, BAG2, BAG3, BANF1, BAZ1B, BCAM, BCAP31, BCAS2, BCAT2, BCHE, BCKDHA, BCKDHB, BCKDK, BCL2L13, BCS1L, BDH1, BGN, BIN1, BKGD, BLMH, BLVRA, BLVRB, BNIP1, BNIP3, BOLA2B, BPGM, BPNT1, BRK1, BROX, BSG, BST1, BTD, BTF3L4, BZW2, C10orf71, C11orf68, C12orf57, C15orf40, C1QBP, C1R, C1S, C2, C3, C4A, C4BPA, C4BPB, C4orf54, C8A, C8orf82, C9, CA1, CA2, CA3, CA4, CA8, CAB39, CACNA1S, CACNA2D1, CACNB1, CACNG1, CACYBP, CALCOCO2, CALD1, CALM1, CALML3, CALML5, CALR, CALU, CAMK2A, CAMK2B, CAMK2D, CAMK2G, CAND1, CAND2, CANX, CAP1, CAP2, CAPG, CAPN1, CAPN2, CAPN3, CAPNS1, CAPRIN1, CAPZA1, CAPZA2, CAPZB, CARD19, CARHSP1, CARM1, CARNS1, CARS1, CASP14, CASP3, CASQ1, CASQ2, CAST, CAT, CAV1, CAV3, CAVIN1, CAVIN2, CAVIN3, CAVIN4, CBR1, CBR3, CBR4, CBX1, CBX3, CCAR2, CCDC124, CCDC134, CCDC22, CCDC28B, CCDC51, CCR7, CCS, CCT2, CCT3, CCT4, CCT5, CCT6A, CCT7, CCT8, CD34, CD36, CD38, CD44, CD47, CD58, CD59, CD5L, CD9, CDC34, CDC37, CDC42, CDC5L, CDH13, CDK5, CDNF, CDV3, CENPV, CEP162, CES2, CFB, CFH, CFI, CFL1, CFL2, CHCHD10, CHCHD2, CHCHD3, CHCHD4, CHMP3, CHMP4A, CHMP4B, CHMP6, CHORDC1, CHP1, CIAO2A, CIAPIN1, CIRBP, CISD1, CISD2, CKAP4, CKAP5, CKB, CKM, CKMT2, CLASP2, CLEC3B, CLIC1, CLIC4, CLIC5, CLINT1, CLIP1, CLPB, CLPP, CLTB, CLTC, CLU, CLUH, CLYBL, CMBL, CMC1, CMC2, CMPK1, CMYA5, CNDP2, CNN1, CNN3, CNOT12, CNP, CNPY2, CNRIP1, COA3, COA6, COASY, COG5, COL15A1, COL18A1, COL1A1, COL1A2, COL3A1, COL4A1, COL4A2, COL5A3, COL6A1, COL6A2, COL6A3, COL6A6, COMMD3, COMT, COPA, COPB1, COPB2, COPE, COPS2, COPS3, COPS4, COPS5, COPS6, COPS7A, COPZ1, COQ10A, COQ3, COQ5, COQ6, COQ7, COQ8A, COQ9, CORO1B, CORO1C, CORO6, COX20, COX4I1, COX5A, COX5B, COX6B1, COX6C, COX7A1, COX7A2, COX7A2L, COX7C, COXFA4, CP, CPA3, CPNE1, CPNE3, CPOX, CPPED1, CPS1, CPSF7, CPT1B, CPT2, CPTP, CRADD, CRAT, CRBN, CREG1, CRELD1, CRIP1, CRIP2, CRKL, CRLF3, CRYAB, CRYL1, CRYM, CRYZ, CS, CSDE1, CSE1L, CSK, CSNK2A1, CSRP1, CSRP2, CSRP3, CSTB, CTBP1, CTNNA1, CTNNB1, CTNND1, CTPS2, CTSA, CTSB, CTSD, CTSH, CTSZ, CTTN, CUL1, CUL2, CUL3, CUL4A, CUL5, CUTA, CUTC, CYB5A, CYB5B, CYB5R1, CYB5R3, CYC1, CYCS, CYFIP1, CYRIB, CYTH1, CZIB, D2HGDH, DAB2, DAD1, DAG1, DAP3, DARS1, DARS2, DAZAP1, DBI, DBT, DCAF11, DCAF6, DCAF7, DCAF8, DCD, DCLK1, DCN, DCTN1, DCTN2, DCTN4, DCUN1D1, DCUN1D2, DCXR, DDAH1, DDAH2, DDB1, DDI2, DDOST, DDRGK1, DDT, DDX1, DDX17, DDX19B, DDX39B, DDX3X, DDX3Y, DDX42, DDX5, DDX6, DECR1, DEFA1B, DEK, DENR, DEPTOR, DERA, DES, DGLUCY, DHCR24, DHRS7, DHRS7B, DHRS7C, DHTKD1, DHX9, DIABLO, DIAPH1, DIP2C, DKC1, DLAT, DLD, DLST, DMAC2L, DMD, DMTN, DNAH10, DNAH7, DNAJA2, DNAJA3, DNAJA4, DNAJB1, DNAJB11, DNAJB4, DNAJB5, DNAJB6, DNAJC11, DNAJC7, DNAJC9, DNASE1L1, DNM1, DNM1L, DNM2, DNPEP, DNPH1, DOHH, DPP3, DPP7, DPT, DPYSL2, DPYSL3, DPYSL4, DR1, DRG1, DRG2, DSC1, DSG1, DSP, DST, DSTN, DTNA, DUSP29, DUSP3, DYNC1H1, DYNC1LI1, DYNC1LI2, DYNLRB1, DYRK1A, DYSF, EARS2, EBF3, ECH1, ECHDC1, ECHDC3, ECHS1, ECI1, ECI2, ECM1, ECPAS, ECSIT, EEA1, EEF1A1, EEF1A2, EEF1B2, EEF1D, EEF1G, EEF2, EEF2K, EFEMP1, EFHD1, EFHD2, EFTUD2, EGFLAM, EGLN1, EHBP1L1, EHD1, EHD2, EHD4, EIF1, EIF1AY, EIF2A, EIF2B2, EIF2B3, EIF2S1, EIF2S2, EIF2S3, EIF3A, EIF3B, EIF3C, EIF3D, EIF3E, EIF3F, EIF3H, EIF3I, EIF3J, EIF3K, EIF3L, EIF3M, EIF4A1, EIF4A2, EIF4A3, EIF4E, EIF4EBP1, EIF4EBP2, EIF4G1, EIF4G2, EIF4H, EIF5, EIF5A, EIF5B, ELAVL1, ELOB, ELOC, EMC2, EMC4, EMD, EMILIN1, EML1, ENDOD1, ENO1, ENO2, ENO3, ENOPH1, ENSA, EPB41, EPB41L2, EPDR1, EPHX1, EPHX2, EPM2A, EPPK1, EPRS1, EPS15, EPS15L1, ERAP1, ERGIC1, ERH, ERI3, ERLIN2, ERP29, ERP44, ESD, ESYT1, ESYT2, ETF1, ETFA, ETFB, ETFDH, ETHE1, EZR, F13A1, F2, F9, FAAH, FABP3, FABP4, FABP5, FAF1, FAH, FAHD1, FAHD2A, FAM114A2, FAM120A, FAM162A, FAM3C, FARSA, FARSB, FASN, FAU, FBL, FBLN1, FBLN2, FBLN5, FBN1, FBP2, FBXO40, FBXO7, FDPS, FDXR, FECH, FERMT2, FETUB, FEZ2, FGA, FGB, FGG, FH, FHIT, FHL1, FHL3, FHOD1, FILIP1, FILIP1L, FIS1, FKBP1A, FKBP2, FKBP3, FKBP4, FKBP7, FLII, FLNA, FLNB, FLNC, FLOT1, FLOT2, FN1, FN3K, FNTA, FRMD3, FSD2, FTH1, FTL, FUBP1, FUCA1, FUNDC2, FXN, FXR1, FXR2, FXYD1, FYCO1, G3BP1, G3BP2, GABARAPL2, GADD45GIP1, GALK1, GALM, GALNS, GAMT, GANAB, GAPDH, GAPDHS, GARS1, GART, GATAD2B, GATD1, GATM, GBE1, GBP1, GBP2, GC, GCDH, GCLC, GCLM, GCN1, GCSH, GDI1, GDI2, GET3, GFM1, GFM2, GFPT1, GFUS, GGA1, GGCT, GGT5, GHITM, GIMAP1, GIMAP7, GLG1, GLIPR2, GLO1, GLOD4, GLRX, GLRX3, GLRX5, GLS, GLTP, GLUD1, GLUL, GMFB, GMPPB, GMPS, GNAI2, GNAQ, GNAS, GNB1, GNB2, GNG12, GNPDA1, GOLGA4, GOLPH3, GOLPH3L, GOSR2, GOT1, GOT2, GPD1, GPD1L, GPD2, GPHN, GPI, GPS1, GPT, GPT2, GPX1, GPX3, GPX4, GRB2, GRHPR, GRPEL1, GRSF1, GSK3B, GSN, GSPT1, GSR, GSS, GSTK1, GSTM1, GSTM2, GSTM3, GSTM4, GSTO1, GSTP1, GSTT1, GSTT2, GSTZ1, GUSB, GYG1, GYS1, H1-0, H1-10, H1-2, H1-5, H2AC20, H2AC8, H2AZ1, H2BC12, H3-3B, H4C16, H6PD, HACL2, HADH, HADHA, HADHB, HAGH, HARS1, HARS2, HAX1, HBA2, HBB, HBD, HBG1, HBG2, HBS1L, HCCS, HDDC2, HDGF, HDHD2, HDHD3, HDHD5, HDLBP, HEBP1, HEBP2, HECTD1, HECTD3, HEXB, HHATL, HIBADH, HIBCH, HIKESHI, HINT1, HINT2, HINT3, HK1, HK2, HLA-A, HLA-B, HLA-C, HLA-DPA1, HLA-DRA, HLA-DRB1, HLA-DRB5, HLA-E, HLCS, HMGB1, HMGB2, HMGCL, HMGCS2, HMOX2, HNRNPA0, HNRNPA1, HNRNPA2B1, HNRNPA3, HNRNPAB, HNRNPC, HNRNPD, HNRNPDL, HNRNPF, HNRNPH1, HNRNPH2, HNRNPH3, HNRNPK, HNRNPL, HNRNPM, HNRNPR, HNRNPU, HOMER1, HOOK3, HP, HP1BP3, HPRT1, HPX, HRAS, HRC, HRG, HSD17B10, HSD17B11, HSD17B12, HSD17B4, HSD17B8, HSDL2, HSP90AA1, HSP90AB1, HSP90B1, HSPA12A, HSPA1A, HSPA2, HSPA4, HSPA4L, HSPA5, HSPA8, HSPA9, HSPB1, HSPB2, HSPB3, HSPB6, HSPB7, HSPB8, HSPD1, HSPE1, HSPG2, HSPH1, HTRA2, HUWE1, HYI, HYOU1, HYPK, IAH1, IARS2, IBA57, IDE, IDH1, IDH2, IDH3A, IDH3B, IDH3G, IDI1, IDI2, IGF2R, IGFBP7, IGFN1, ILF2, ILF3, ILK, IMMT, IMPA1, IMPA2, IMPDH2, INPP1, IPO5, IPO7, IQGAP1, ISCA2, ISCU, ISOC1, ISOC2, ITGA5, ITGA6, ITGA7, ITGAV, ITGB1, ITGB1BP2, ITGB4, ITIH1, ITIH2, ITIH4, ITIH5, IVD, JCHAIN, JMJD7, JPH1, JPH2, JPT2, JSRP1, JUP, KARS1, KCNC1, KCTD12, KDM6B, KGD4, KHSRP, KIAA1217, KIAA1671, KIF5B, KLC1, KLHL40, KLHL41, KNG1, KPNA1, KPNA3, KPNA4, KPNB1, KSR2, KTN1, L2HGDH, L3HYPDH, LACTB, LAMA2, LAMA4, LAMA5, LAMB1, LAMB2, LAMC1, LAMP1, LAMP2, LAMTOR1, LAMTOR3, LAMTOR5, LANCL1, LANCL2, LAP3, LARS1, LASP1, LCMT1, LCN1, LCP1, LDB3, LDHA, LDHB, LDHD, LETM1, LGALS1, LGALS3, LGALS3BP, LGALSL, LIMCH1, LIMS1, LMAN2, LMCD1, LMNA, LMNB1, LMNB2, LMO7, LMOD1, LMOD2, LMOD3, LNPK, LOC102724023, LONP1, LPIN1, LRG1, LRP1, LRPAP1, LRPPRC, LRRC14B, LRRC2, LRRC20, LRRC39, LRRC40, LRRC47, LRRC57, LRRC59, LRRFIP1, LRRFIP2, LSM14B, LSS, LTA4H, LTF, LUM, LYPLA1, LYPLA2, LYRM7, LYZ, MACROD1, MACROH2A1, MAIP1, MAN2C1, MANF, MAOA, MAOB, MAP1B, MAP1LC3B2, MAP2K1, MAP2K2, MAP2K4, MAP2K6, MAP3K20, MAP4, MAP7D1, MAPDA, MAPK1, MAPK12, MAPK14, MAPK1IP1L, MAPK3, MAPK9, MAPRE1, MAPRE2, MAPT, MARS1, MARS2, MAT2A, MAT2B, MATR3, MB, MBD1, MBNL1, MBP, MCAM, MCCC1, MCCC2, MCFD2, MCM2, MCTS1, MCU, MDH1, MDH2, ME1, ME2, MECP2, MECR, MEMO1, METAP2, METTL26, MFAP2, MFAP4, MGST1, MGST2, MIA3, MICOS10, MICOS13, MICU2, MIEN1, MIF, MIPEP, MIX23, MKRN2, MLEC, MLIP, MLYCD, MMAB, MME, MMRN2, MMUT, MOB1B, MOCS2, MPC2, MPDU1, MPDZ, MPI, MPO, MPST, MRC1, MRPL1, MRPL11, MRPL12, MRPL13, MRPL17, MRPL19, MRPL24, MRPL37, MRPL38, MRPL39, MRPL40, MRPL41, MRPL44, MRPL45, MRPL46, MRPL47, MRPL49, MRPL50, MRPL54, MRPL57, MRPS15, MRPS17, MRPS21, MRPS22, MRPS23, MRPS25, MRPS27, MRPS28, MRPS31, MRPS33, MRPS6, MRPS9, MRRF, MSI2, MSN, MSRA, MSRB2, MT-ATP6, MT-ATP8, MT-CO2, MT-ND2, MT-ND3, MTARC2, MTCH2, MTDH, MTERF3, MTFR1L, MTHFD1, MTM1, MTPN, MTRES1, MTX1, MTX2, MUSTN1, MVP, MYBBP1A, MYBPC1, MYBPC2, MYBPH, MYG1, MYH1, MYH10, MYH11, MYH13, MYH14, MYH2, MYH3, MYH4, MYH6, MYH7, MYH7B, MYH8, MYH9, MYL1, MYL11, MYL12B, MYL2, MYL3, MYL4, MYL5, MYL6, MYL6B, MYL9, MYLK, MYLK2, MYLK3, MYO18A, MYO18B, MYO1C, MYOF, MYOM1, MYOM2, MYOM3, MYOT, MYOZ1, MYOZ2, MYOZ3, MYPN, NAA50, NACA, NADK2, NAGK, NAMPT, NANS, NAP1L1, NAP1L4, NAPA, NAPRT, NARS1, NARS2, NAXD, NAXE, NCAM1, NCEH1, NCK2, NCSTN, NDRG2, NDUFA10, NDUFA11, NDUFA12, NDUFA13, NDUFA2, NDUFA3, NDUFA5, NDUFA6, NDUFA7, NDUFA8, NDUFA9, NDUFAB1, NDUFAF2, NDUFAF3, NDUFAF4, NDUFAF5, NDUFAF7, NDUFAF8, NDUFB1, NDUFB10, NDUFB11, NDUFB3, NDUFB4, NDUFB5, NDUFB6, NDUFB7, NDUFB8, NDUFB9, NDUFC2, NDUFS1, NDUFS2, NDUFS3, NDUFS4, NDUFS5, NDUFS6, NDUFS7, NDUFS8, NDUFV1, NDUFV2, NDUFV3, NEB, NEDD4, NEDD4L, NEDD8, NEK7, NEK9, NENF, NES, NEXN, NGLY1, NHERF2, NHLRC2, NIBAN1, NIBAN2, NID1, NID2, NIF3L1, NIPSNAP2, NIPSNAP3A, NIPSNAP3B, NIT1, NIT2, NLN, NLRX1, NME1, NME2, NMNAT3, NMT1, NNT, NOL3, NOL6, NOMO3, NONO, NOP56, NOP58, NOS1, NOSIP, NPC2, NPEPL1, NPEPPS, NPLOC4, NPM1, NQO2, NR3C1, NRAP, NRBP1, NRDC, NSF, NSFL1C, NSUN2, NT5C, NT5C1A, NT5C3A, NT5DC1, NTMT1, NTPCR, NUBP1, NUCB1, NUCB2, NUCLEOLIN, NUDC, NUDCD2, NUDT16L1, NUDT2, NUDT5, NUDT9, NUMA1, NUP155, NUP43, NUP93, NUTF2, NXN, OBSCN, OCIAD1, OGDH, OGN, OLA1, OMA1, OPA1, OPLAH, OPTN, ORM1, ORM2, OSBP, OSBPL6, OSGEPL1, OSTC, OTUB1, OXCT1, OXSM, OXSR1, P4HA1, P4HB, PA2G4, PABPC4, PABPN1, PACSIN2, PACSIN3, PADI2, PAFAH1B1, PAFAH1B2, PAICS, PAIP1, PAK1, PAK2, PALLD, PALM2AKAP2, PANK4, PARK7, PARP1, PARVA, PARVB, PBDC1, PBXIP1, PC, PCBD1, PCBP1, PCBP2, PCCA, PCCB, PCMT1, PCOLCE, PCYOX1, PCYT1A, PCYT2, PDAP1, PDCD5, PDCD6, PDCD6IP, PDCL3, PDE12, PDF, PDHA1, PDHB, PDHX, PDIA3, PDIA4, PDIA6, PDK1, PDK2, PDK4, PDLIM1, PDLIM3, PDLIM5, PDLIM7, PDP1, PDPR, PEA15, PEBP1, PEBP4, PECAM1, PEF1, PEPD, PERM1, PF4, PFAS, PFDN1, PFDN2, PFDN4, PFDN5, PFDN6, PFKFB1, PFKL, PFKM, PFN1, PFN2, PGAM1, PGAM2, PGD, PGLS, PGLYRP2, PGM1, PGM5, PGP, PGRMC1, PGRMC2, PHB1, PHB2, PHIP, PHKA1, PHKB, PHKG1, PHPT1, PHYH, PHYKPL, PI16, PIGK, PIN1, PIN4, PIP, PIP4K2A, PIP4K2B, PIP4K2C, PIR, PITHD1, PITPNA, PITPNB, PITRM1, PKM, PLAA, PLBD2, PLCD4, PLEC, PLG, PLGRKT, PLIN2, PLIN3, PLIN4, PLIN5, PLN, PLP2, PLPBP, PLS3, PLXDC2, PML, PMM2, PMPCA, PMPCB, PNP, PNPLA2, PNPLA4, PNPLA6, PNPO, PNPT1, POGLUT3, POLDIP2, POLG, POSTN, POTEF, PPA1, PPA2, PPBP, PPCDC, PPIA, PPIB, PPIC, PPIF, PPIH, PPIL1, PPIL3, PPM1A, PPM1B, PPM1G, PPM1H, PPME1, PPP1CB, PPP1R12A, PPP1R12B, PPP1R2, PPP1R27, PPP1R3A, PPP1R7, PPP2CA, PPP2CB, PPP2R1A, PPP2R2A, PPP2R3A, PPP2R5A, PPP2R5D, PPP3CA, PPP3CB, PPP3R1, PPP5C, PPP6R2, PPP6R3, PPT1, PPTC7, PRDX1, PRDX2, PRDX3, PRDX4, PRDX5, PRDX6, PREB, PRELP, PREP, PREPL, PRKAA2, PRKAB2, PRKACA, PRKAG1, PRKAG3, PRKAR1A, PRKAR1B, PRKAR2A, PRKCQ, PRKCSH, PRKDC, PRKG1, PRKRA, PRMT1, PRMT5, PRNP, PROB1, PRORP, PRPF6, PRR33, PRUNE1, PRXL2A, PSAP, PSIP1, PSMA1, PSMA2, PSMA3, PSMA4, PSMA5, PSMA6, PSMA7, PSMB1, PSMB2, PSMB3, PSMB4, PSMB5, PSMB6, PSMB7, PSMC1, PSMC2, PSMC3, PSMC4, PSMC5, PSMC6, PSMD1, PSMD11, PSMD12, PSMD13, PSMD2, PSMD3, PSMD4, PSMD5, PSMD6, PSMD7, PSMD8, PSMD9, PSME1, PSME2, PSME3, PSPC1, PTBP1, PTCD3, PTER, PTGES2, PTGES3, PTGR1, PTGR2, PTGR3, PTK2, PTMA, PTMS, PTPA, PTPN11, PTRH2, PTRHD1, PUDP, PUF60, PURA, PUS1, PVALB, PXN, PYGB, PYGL, PYGM, QARS1, QDPR, QKI, QRICH1, RAB10, RAB11B, RAB12, RAB14, RAB18, RAB1A, RAB1B, RAB21, RAB24, RAB2A, RAB5B, RAB5C, RAB6A, RAB7A, RAB8B, RAB9A, RABEP1, RABGAP1, RABGEF1, RABGGTA, RABGGTB, RAC1, RACK1, RAD23B, RALA, RAN, RANBP1, RANBP2, RANBP9, RAP1A, RAP2B, RAP2C, RARS1, RASA4, RASIP1, RBBP7, RBKS, RBM14, RBM20, RBM39, RBM8A, RBMX, RBP1, RCC1, RCN1, RCN2, RCN3, RCSD1, RDH13, RDX, REEP5, RETREG1, REXO2, RGCC, RGN, RHOA, RHOC, RIDA, RILPL1, RMDN1, RNASE3, RNF114, RNF123, RNF181, RNH1, RNPEP, RNPS1, RO60, ROCK2, RPA2, RPA3, RPL10, RPL10A, RPL11, RPL12, RPL13A, RPL14, RPL15, RPL17, RPL18, RPL18A, RPL19, RPL22, RPL23, RPL23A, RPL24, RPL26L1, RPL27, RPL27A, RPL3, RPL30, RPL31, RPL35, RPL37A, RPL38, RPL3L, RPL4, RPL5, RPL6, RPL7, RPL7A, RPL8, RPLP0, RPLP1, RPLP2, RPN1, RPN2, RPS10, RPS11, RPS12, RPS13, RPS14, RPS15A, RPS16, RPS17, RPS18, RPS19, RPS2, RPS20, RPS21, RPS23, RPS24, RPS25, RPS26, RPS27, RPS27A, RPS27L, RPS28, RPS3, RPS3A, RPS4X, RPS5, RPS6, RPS6KA3, RPS7, RPS8, RPS9, RPSA, RRAD, RRAS, RRAS2, RRBP1, RRM2B, RRS1, RSU1, RTCA, RTCB, RTN2, RTN3, RTN4, RTN4IP1, RTRAF, RUSF1, RUVBL1, RUVBL2, RWDD1, RWDD4, RYR1, S100A1, S100A10, S100A11, S100A13, S100A16, S100A4, S100A6, S100A7, S100A8, S100A9, SAA1, SAA4, SAE1, SAFB, SAMHD1, SAMM50, SAR1B, SARNP, SARS1, SARS2, SART3, SBDS, SCARB2, SCCPDH, SCFD1, SCFD2, SCN4A, SCP2, SCPEP1, SCRN1, SCRN2, SCRN3, SCYL2, SDCBP, SDHA, SDHAF2, SDHB, SDHC, SDR39U1, SEC13, SEC22B, SEC23A, SEC23IP, SEC31A, SEC61B, SELENBP1, SELENOF, SEPTIN10, SEPTIN11, SEPTIN2, SEPTIN6, SEPTIN7, SERAC1, SERBP1, SERPINA1, SERPINA3, SERPINA4, SERPINA5, SERPINB1, SERPINB6, SERPINC1, SERPIND1, SERPINF1, SERPINF2, SERPING1, SERPINH1, SESN1, SET, SETD3, SETD7, SF3A3, SF3B1, SF3B3, SF3B6, SFPQ, SFXN1, SFXN3, SFXN4, SGCA, SGCB, SGCD, SGCG, SGSH, SGTA, SH3BGR, SH3BGRL, SH3BGRL3, SH3GL1, SH3GLB1, SHMT1, SHMT2, SIRT2, SIRT3, SIRT5, SKIC2, SKIC8, SKP1, SLC16A1, SLC16A3, SLC1A4, SLC22A25, SLC25A11, SLC25A12, SLC25A20, SLC25A24, SLC25A3, SLC25A4, SLC25A5, SLC25A6, SLC27A1, SLC2A1, SLC2A4, SLC30A9, SLC35A4, SLC44A2, SLC4A1, SLIRP, SLK, SLMAP, SMAP1, SMARCC2, SMC1A, SMC3, SMIM20, SMNDC1, SMS, SMTN, SMTNL1, SMTNL2, SMYD1, SMYD2, SNAP23, SNAPIN, SNCG, SND1, SNF8, SNRNP200, SNRNP70, SNRPB, SNRPC, SNRPD2, SNRPD3, SNTA1, SNTB1, SNTB2, SNU13, SNX1, SNX12, SNX15, SNX18, SNX2, SNX3, SNX5, SNX6, SNX9, SOD1, SOD2, SOD3, SORBS1, SPAG7, SPAG9, SPARC, SPARCL1, SPCS2, SPEG, SPPL2A, SPR, SPTA1, SPTAN1, SPTB, SPTBN1, SQOR, SQSTM1, SRI, SRL, SRP14, SRP54, SRP9, SRRT, SRSF1, SRSF10, SRSF3, SRSF5, SRSF6, SRSF9, SSB, SSBP1, SSPN, SSR1, ST13, STAC3, STAM, STARD5, STAT1, STAT3, STAU1, STAU2, STBD1, STEAP4, STIM1, STIP1, STK24, STK38, STMN1, STOM, STOML2, STRAP, STRN, STRN3, STT3A, STT3B, STUB1, STX12, STX4, STX7, STX8, STXBP3, STYXL2, SUB1, SUCLA2, SUCLG1, SUCLG2, SUGT1, SUMO1, SUMO2, SUN1, SUN2, SUOX, SUPV3L1, SURF1, SVIL, SYMPK, SYNC, SYNCRIP, SYNE2, SYNGR1, SYNJ2BP, SYNM, SYNPO, SYNPO2, SYNPO2L, SYNRG, SYPL2, TACC2, TACO1, TAF15, TAGLN, TAGLN2, TALDO1, TARDBP, TARS1, TATDN1, TATDN3, TAX1BP3, TBC1D17, TBCA, TBCB, TBCC, TBCD, TBCE, TCAP, TCEA3, TCP1, TDRD7, TECR, TF, TFAM, TFCP2, TFRC, TGFB1I1, TGFBI, TGM2, THBS1, THBS4, THEM4, THEM6, THOP1, THTPA, THY1, TIGAR, TIMCC, TIMM13, TIMM21, TIMM22, TIMM23, TIMM44, TIMM50, TIMM8A, TIMM8B, TIMM9, TINAGL1, TIPRL, TJP1, TKFC, TKT, TLN1, TLN2, TM9SF2, TMED10, TMED2, TMED4, TMED9, TMEM109, TMEM11, TMEM123, TMEM143, TMEM205, TMEM223, TMEM258, TMEM43, TMLHE, TMOD1, TMOD2, TMOD3, TMOD4, TMPO, TMSB4X, TMT1A, TMUB1, TMX1, TMX2, TMX3, TNNC1, TNNC2, TNNI1, TNNI2, TNNT1, TNNT3, TNPO1, TNS1, TNXB, TOLLIP, TOM1, TOM1L2, TOMM20, TOMM22, TOMM40, TOMM6, TOMM70, TOR1AIP1, TP53BP1, TPD52, TPD52L2, TPI1, TPM1, TPM2, TPM3, TPM4, TPMT, TPP2, TPPP, TPPP3, TPR, TPSB2, TPT1, TRAP1, TRDN, TRIAP1, TRIM21, TRIM25, TRIM28, TRIM32, TRIM54, TRIM55, TRIM63, TRIM72, TRIP10, TRIP12, TRMT10C, TRMT112, TRPT1, TSG101, TSLIG1, TSLIG3B, TST, TSTD1, TTN, TTR, TUBA1B, TUBA3C, TUBA4A, TUBA8, TUBB, TUBB2A, TUBB2B, TUBB3, TUBB4B, TUBB6, TUBGCP2, TUBGCP3, TUFM, TWF2, TXLNB, TXN, TXN2, TXNDC12, TXNDC17, TXNDC5, TXNL1, TXNRD1, TXNRD2, TYMP, U2AF2, UACA, UAP1, UBA1, UBA3, UBA6, UBAC1, UBAP2, UBAP2L, UBE2D3, UBE2G1, UBE2H, UBE2L3, UBE2M, UBE2N, UBE2O, UBE2R2, UBE2V2, UBE3A, UBE4A, UBFD1, UBL4A, UBL5, UBL7, UBLCP1, UBQLN1, UBQLN2, UBQLN4, UBR3, UBXN1, UCHL1, UCHL3, UCHL5, UFD1, UFL1, UFM1, UGDH, UGGT1, UGP2, UNC45B, UPF1, UQCC1, UQCC2, UQCR10, UQCR11, UQCRB, UQCRC1, UQCRC2, UQCRFS1, UQCRH, UQCRQ, USO1, USP10, USP13, USP14, USP15, USP24, USP47, USP5, USP7, UTRN, VAMP3, VAMP5, VAPA, VAPB, VARS1, VAT1, VBP1, VCAN, VCL, VCP, VDAC1, VDAC2, VDAC3, VIM, VKORC1, VPS13C, VPS25, VPS26A, VPS28, VPS29, VPS35, VPS35L, VPS37C, VPS4A, VPS4B, VPS52, VTA1, VTN, VWA1, VWA8, VWF, WARS1, WARS2, WASF2, WDR1, WDR37, WDR44, WDR77, WNK1, XAB2, XIRP1, XIRP2, XPNPEP1, XPO1, XPO7, XRCC5, XRCC6, YARS1, YARS2, YBX3, YTHDF3, YWHAB, YWHAE, YWHAG, YWHAH, YWHAQ, YWHAZ, ZC3H15, ZER1, ZYG11B

Column: 41467_2025_56896_MOESM20_ESM.xlsx-supplementary_dataset_18-Unnamed_1
Genes (1523): A1BG, A2M, AAMDC, AARS1, ABLIM2, ABRAXAS2, ACAA2, ACAD8, ACADM, ACADS, ACADSB, ACADVL, ACAT1, ACO1, ACO2, ACOT13, ACOT2, ACOT9, ACP1, ACSF2, ACSL1, ACSL3, ACSS1, ACSS2, ACTA1, ACTB, ACTN1, ACTN2, ACTN3, ACTN4, ACTR1A, ACTR2, ACTR3, ACY1, ACYP2, ADD1, ADH1B, ADH5, ADHFE1, ADIPOQ, ADK, ADPRHL1, ADPRS, ADSL, ADSS1, AFG3L2, AFM, AGL, AGPAT3, AGPS, AGT, AHCY, AHNAK, AHSA1, AHSG, AIFM1, AIMP1, AIMP2, AK1, AK2, AK3, AKR1A1, AKR1B1, AKR7A2, AKT2, ALAD, ALB, ALDH1A1, ALDH1A2, ALDH1B1, ALDH1L1, ALDH2, ALDH3A2, ALDH4A1, ALDH5A1, ALDH6A1, ALDH7A1, ALDH9A1, ALDOA, ALPK3, ALYREF, AMPD1, AMPD3, ANK1, ANK3, ANKRD2, ANP32A, ANP32E, ANXA1, ANXA11, ANXA2, ANXA3, ANXA4, ANXA5, ANXA6, ANXA7, AOC3, AP2A1, AP2B1, APCS, APEH, APEX1, API5, APMAP, APOA1, APOA2, APOA4, APOB, APOC1, APOD, APOH, APOL2, APOO, APOOL, APRT, ARCN1, ARF1, ARF6, ARHGDIA, ARHGDIB, ARL6IP5, ARL8B, ARPC2, ASAH1, ASPA, ASS1, ATAD1, ATAD3A, ATIC, ATOX1, ATP1A1, ATP1A2, ATP2A1, ATP2A2, ATP5F1A, ATP5F1B, ATP5F1C, ATP5F1D, ATP5ME, ATP5MF, ATP5MG, ATP5MK, ATP5PB, ATP5PD, ATP5PF, ATP5PO, ATP6V1A, ATP6V1B2, ATPAF2, AUH, AZGP1, BABAM1, BAG2, BAG3, BANF1, BAZ1B, BCAM, BCKDHA, BCL2L13, BDH1, BGN, BIN1, BKGD, BLMH, BLVRB, BNIP1, BOLA2B, BPGM, BPNT1, BSG, BTF3L4, BZW2, C10orf71, C11orf68, C1QBP, C1S, C3, C4A, C4BPA, C8A, CA1, CA2, CA3, CAB39, CACNA1S, CACNA2D1, CACNB1, CACNG1, CALD1, CALM1, CALR, CALU, CAMK2A, CAMK2B, CAMK2D, CAMK2G, CAND1, CAND2, CANX, CAP1, CAP2, CAPN1, CAPN2, CAPN3, CAPNS1, CAPRIN1, CAPZA2, CAPZB, CASQ1, CASQ2, CAST, CAT, CAV1, CAV3, CAVIN1, CAVIN2, CAVIN4, CBR1, CBX1, CBX3, CCAR2, CCDC124, CCR7, CCT2, CCT3, CCT4, CCT5, CCT6A, CCT7, CCT8, CD34, CD36, CD47, CD59, CD9, CDC37, CDC42, CDH13, CDK5, CDNF, CDV3, CENPV, CES2, CFB, CFH, CFL1, CFL2, CHCHD10, CHCHD2, CHCHD3, CHMP3, CHMP6, CHP1, CIAO2A, CIAPIN1, CIRBP, CISD1, CKAP4, CKB, CKM, CKMT2, CLEC3B, CLIC1, CLIC4, CLIC5, CLINT1, CLIP1, CLTB, CLTC, CLU, CLUH, CMBL, CMC1, CMPK1, CMYA5, CNDP2, CNN1, CNN3, CNPY2, COA3, COA6, COL15A1, COL1A1, COL6A1, COL6A2, COL6A3, COMT, COPB2, COPS4, COPS5, COPS7A, COQ10A, COQ3, COQ5, COQ7, COQ8A, COQ9, CORO1B, CORO6, COX4I1, COX5A, COX5B, COX6B1, COX6C, COX7A1, COX7A2, COX7C, COXFA4, CP, CPNE1, CPNE3, CPOX, CPPED1, CPT2, CRAT, CRELD1, CRIP1, CRKL, CRYAB, CRYL1, CRYZ, CS, CSDE1, CSE1L, CSNK2A1, CSRP1, CSRP3, CSTB, CTPS2, CTSA, CTSB, CTSD, CTSZ, CTTN, CUL1, CUL2, CUL3, CUL5, CUTA, CUTC, CYB5A, CYB5B, CYB5R1, CYB5R3, CYC1, CYCS, CYRIB, CZIB, D2HGDH, DAG1, DARS1, DARS2, DBI, DBT, DCAF7, DCD, DCN, DCTN1, DCTN2, DCUN1D1, DCXR, DDAH1, DDAH2, DDB1, DDI2, DDT, DDX1, DDX17, DDX39B, DECR1, DENR, DEPTOR, DES, DGLUCY, DHRS7, DHRS7C, DLAT, DLD, DLST, DMAC2L, DMD, DNAH7, DNAJA2, DNAJA4, DNAJB1, DNAJB4, DNM1, DNM1L, DNM2, DNPEP, DPP3, DPYSL2, DPYSL3, DPYSL4, DSC1, DSG1, DST, DSTN, DTNA, DUSP29, DUSP3, DYNC1H1, DYNC1LI1, DYNC1LI2, DYNLRB1, DYSF, EARS2, ECH1, ECHDC1, ECHS1, ECI1, ECI2, ECPAS, EEA1, EEF1A2, EEF1B2, EEF1D, EEF1G, EEF2, EFTUD2, EHBP1L1, EHD1, EHD2, EHD4, EIF1, EIF1AY, EIF2B2, EIF2B3, EIF2S1, EIF2S2, EIF2S3, EIF3A, EIF3B, EIF3D, EIF3E, EIF3F, EIF3I, EIF3J, EIF3K, EIF3L, EIF4A1, EIF4A2, EIF4A3, EIF4G1, EIF4H, EIF5, EIF5A, EIF5B, ELAVL1, ELOC, EMD, EML1, ENDOD1, ENO1, ENO3, ENOPH1, ENSA, EPB41, EPB41L2, EPDR1, EPHX1, EPHX2, EPM2A, EPRS1, EPS15, ERGIC1, ERH, ERI3, ERLIN2, ERP29, ERP44, ESD, ESYT1, ETF1, ETFA, ETFB, ETFDH, ETHE1, EZR, FABP3, FABP4, FABP5, FAHD1, FAHD2A, FAM162A, FARSA, FARSB, FAU, FBLN1, FBN1, FBP2, FDPS, FDXR, FECH, FERMT2, FGA, FGB, FGG, FH, FHL1, FHL3, FHOD1, FILIP1, FKBP1A, FKBP2, FKBP3, FLII, FLNA, FLNB, FLNC, FLOT2, FN1, FNTA, FTH1, FUNDC2, FXN, FXR1, FYCO1, G3BP1, GABARAPL2, GADD45GIP1, GALK1, GAMT, GANAB, GAPDH, GATAD2B, GATD1, GBE1, GC, GCSH, GDI1, GDI2, GFM1, GGA1, GGCT, GLO1, GLOD4, GLRX, GLRX3, GLRX5, GLUD1, GMFB, GNAI2, GNAS, GNB1, GNB2, GNG12, GNPDA1, GOSR2, GOT1, GOT2, GPD1, GPD1L, GPD2, GPHN, GPI, GPT, GPX1, GPX3, GPX4, GRB2, GRHPR, GRPEL1, GRSF1, GSK3B, GSN, GSR, GSTK1, GSTM1, GSTM2, GSTM3, GSTM4, GSTO1, GSTP1, GSTZ1, GYG1, GYS1, H1-0, H1-2, H2AC8, H2AZ1, H2BC12, H4C16, H6PD, HADH, HADHA, HADHB, HAGH, HARS1, HARS2, HBA2, HBB, HBD, HBG1, HDDC2, HDGF, HDHD2, HDHD5, HEBP2, HECTD1, HEXB, HHATL, HIBADH, HIBCH, HINT1, HINT3, HK1, HLA-A, HLA-DRA, HMGCS2, HMOX2, HNRNPA1, HNRNPA2B1, HNRNPA3, HNRNPC, HNRNPD, HNRNPDL, HNRNPH1, HNRNPH2, HNRNPH3, HNRNPK, HNRNPL, HNRNPM, HNRNPR, HNRNPU, HOMER1, HOOK3, HP, HPRT1, HPX, HRAS, HRC, HRG, HSD17B8, HSDL2, HSP90AA1, HSP90AB1, HSP90B1, HSPA1A, HSPA2, HSPA4, HSPA5, HSPA8, HSPA9, HSPB1, HSPB2, HSPB3, HSPB6, HSPB7, HSPB8, HSPD1, HSPE1, HSPG2, HSPH1, HYOU1, IAH1, IARS2, IDE, IDH1, IDH2, IDH3A, IDH3B, IDH3G, IDI1, IDI2, ILF3, ILK, IMMT, IMPA1, IMPA2, IMPDH2, IPO5, IPO7, ISCA2, ISOC1, ITGB1, ITGB1BP2, ITIH1, ITIH2, ITIH4, IVD, JCHAIN, JPH1, JPH2, JSRP1, KARS1, KDM6B, KGD4, KHSRP, KIAA1217, KIF5B, KLC1, KLHL40, KLHL41, KNG1, KPNA3, KPNA4, KPNB1, KSR2, KTN1, L2HGDH, LACTB, LAMA2, LAMA4, LAMB1, LAMB2, LAMC1, LAMP2, LAMTOR1, LAMTOR3, LAMTOR5, LANCL1, LAP3, LARS1, LASP1, LCN1, LCP1, LDB3, LDHA, LDHB, LDHD, LETM1, LGALS1, LGALS3, LGALS3BP, LGALSL, LIMCH1, LMAN2, LMCD1, LMNA, LMNB1, LMNB2, LMO7, LMOD2, LMOD3, LNPK, LOC102724023, LONP1, LRG1, LRPPRC, LRRC20, LRRC39, LRRC40, LRRC47, LRRFIP2, LSS, LTA4H, LTF, LUM, LYPLA1, LYRM7, LYZ, MACROD1, MACROH2A1, MANF, MAOB, MAP2K1, MAP2K4, MAP2K6, MAP3K20, MAP4, MAPDA, MAPK1, MAPK12, MAPK14, MAPK3, MAPK9, MAPRE1, MAPRE2, MAPT, MAT2B, MATR3, MB, MBNL1, MCCC2, MCFD2, MCU, MDH1, MDH2, ME1, ME2, MECP2, MECR, MEMO1, METAP2, METTL26, MICOS10, MICOS13, MIEN1, MIF, MIX23, MLEC, MLIP, MMAB, MMUT, MPDZ, MPST, MRPL12, MRPL19, MRPL37, MRPL38, MRPL45, MRPL47, MRPS23, MRPS33, MSI2, MSN, MT-ATP8, MT-CO2, MTDH, MTFR1L, MTHFD1, MTPN, MTRES1, MTX1, MUSTN1, MVP, MYBPC1, MYBPC2, MYBPH, MYG1, MYH1, MYH10, MYH14, MYH2, MYH3, MYH7, MYH8, MYH9, MYL1, MYL11, MYL12B, MYL2, MYL3, MYL6, MYL6B, MYLK2, MYO18A, MYO1C, MYOM1, MYOM2, MYOM3, MYOT, MYOZ1, MYOZ2, MYOZ3, MYPN, NACA, NAGK, NAMPT, NAP1L4, NAPA, NAPRT, NARS1, NAXD, NAXE, NCK2, NDRG2, NDUFA10, NDUFA11, NDUFA12, NDUFA13, NDUFA2, NDUFA5, NDUFA6, NDUFA7, NDUFA8, NDUFA9, NDUFAB1, NDUFAF2, NDUFAF5, NDUFB1, NDUFB10, NDUFB11, NDUFB3, NDUFB4, NDUFB5, NDUFB6, NDUFB7, NDUFB8, NDUFB9, NDUFC2, NDUFS1, NDUFS2, NDUFS3, NDUFS4, NDUFS5, NDUFS6, NDUFS7, NDUFS8, NDUFV1, NDUFV2, NEB, NEDD8, NEK7, NEK9, NES, NEXN, NIBAN1, NID1, NID2, NIF3L1, NIPSNAP2, NIPSNAP3B, NIT1, NIT2, NLN, NME1, NME2, NNT, NOL3, NOS1, NPC2, NPEPL1, NPEPPS, NPLOC4, NPM1, NQO2, NR3C1, NRAP, NRBP1, NSF, NSFL1C, NT5C, NT5C1A, NT5C3A, NUBP1, NUCLEOLIN, NUDCD2, NUDT9, NUTF2, OBSCN, OCIAD1, OGDH, OGN, OLA1, OMA1, OPA1, ORM1, ORM2, OSBP, OTUB1, OXCT1, OXSR1, P4HB, PA2G4, PABPC4, PABPN1, PACSIN3, PADI2, PAFAH1B1, PAICS, PAIP1, PAK1, PAK2, PALLD, PARK7, PARP1, PBXIP1, PCBD1, PCBP1, PCBP2, PCCA, PCCB, PCMT1, PCYOX1, PCYT1A, PCYT2, PDAP1, PDCD5, PDCD6IP, PDHA1, PDHB, PDHX, PDIA3, PDIA4, PDIA6, PDK1, PDK2, PDLIM1, PDLIM3, PDLIM5, PDLIM7, PDPR, PEBP1, PERM1, PFDN1, PFDN2, PFDN5, PFDN6, PFKM, PFN1, PFN2, PGAM1, PGAM2, PGD, PGLS, PGM1, PGM5, PGP, PGRMC2, PHB1, PHB2, PHKA1, PHKB, PHKG1, PHPT1, PHYH, PIN1, PIN4, PIP, PITHD1, PITRM1, PKM, PLCD4, PLEC, PLG, PLGRKT, PLIN2, PLIN3, PLIN4, PLIN5, PLP2, PLPBP, PLS3, PMM2, PMPCB, PNP, PNPO, POLG, POTEF, PPA1, PPA2, PPBP, PPIA, PPIB, PPIC, PPIF, PPIH, PPIL1, PPIL3, PPM1A, PPM1G, PPME1, PPP1CB, PPP1R12B, PPP1R2, PPP1R3A, PPP1R7, PPP2CA, PPP2CB, PPP2R1A, PPP2R2A, PPP2R5D, PPP3CB, PPP3R1, PPP5C, PPP6R2, PRDX1, PRDX2, PRDX3, PRDX4, PRDX5, PRDX6, PRELP, PREP, PRKAA2, PRKAB2, PRKACA, PRKAR1A, PRKAR2A, PRKCQ, PRKCSH, PRMT5, PROB1, PRR33, PRUNE1, PRXL2A, PSAP, PSMA1, PSMA3, PSMA4, PSMA5, PSMA6, PSMA7, PSMB1, PSMB2, PSMB3, PSMB6, PSMB7, PSMC1, PSMC2, PSMC3, PSMC4, PSMC5, PSMC6, PSMD1, PSMD11, PSMD12, PSMD13, PSMD2, PSMD3, PSMD4, PSMD5, PSMD6, PSMD8, PSMD9, PSME1, PSME2, PSME3, PTCD3, PTGES2, PTGES3, PTGR1, PTGR2, PTGR3, PTMA, PTMS, PTPA, PTRHD1, PURA, PYGB, PYGM, QARS1, QDPR, QKI, RAB10, RAB11B, RAB12, RAB14, RAB1B, RAB21, RAB24, RAB2A, RAB5B, RAB6A, RAB7A, RAB9A, RABGAP1, RABGGTA, RAC1, RACK1, RAD23B, RALA, RAN, RANBP1, RAP1A, RARS1, RBBP7, RBKS, RBM8A, RBMX, RCN1, RCN2, RDH13, RDX, REEP5, RETREG1, RHOA, RIDA, RMDN1, RNF123, RNF181, RNH1, RNPEP, RO60, ROCK2, RPA2, RPA3, RPL10, RPL10A, RPL11, RPL12, RPL14, RPL15, RPL17, RPL18, RPL23A, RPL24, RPL26L1, RPL27, RPL31, RPL38, RPL4, RPL5, RPL6, RPL7, RPLP0, RPLP2, RPN1, RPS10, RPS12, RPS14, RPS15A, RPS16, RPS18, RPS19, RPS2, RPS20, RPS21, RPS24, RPS25, RPS27A, RPS27L, RPS28, RPS3, RPS3A, RPS4X, RPS5, RPS6, RPS6KA3, RPS7, RPS8, RPS9, RPSA, RSU1, RTCB, RTN2, RTN4, RTN4IP1, RTRAF, RUSF1, RUVBL1, RUVBL2, RYR1, S100A1, S100A11, S100A13, S100A16, S100A4, S100A6, S100A7, S100A8, S100A9, SAFB, SAMM50, SAR1B, SARNP, SARS2, SCARB2, SCCPDH, SCFD1, SCN4A, SCP2, SCRN3, SDCBP, SDHA, SDHB, SDR39U1, SEC31A, SEC61B, SELENBP1, SEPTIN6, SERBP1, SERPINA1, SERPINA3, SERPINA4, SERPINA5, SERPINB1, SERPINB6, SERPINC1, SERPIND1, SERPINF1, SERPING1, SESN1, SET, SETD3, SETD7, SF3A3, SF3B6, SGCA, SGCB, SGCD, SGCG, SGTA, SH3BGR, SH3BGRL, SIRT2, SKIC2, SKP1, SLC1A4, SLC25A11, SLC25A12, SLC25A3, SLC25A4, SLC25A5, SLC25A6, SLC27A1, SLC2A1, SLC44A2, SLC4A1, SLK, SLMAP, SMARCC2, SMIM20, SMS, SMTNL1, SMTNL2, SMYD1, SNAP23, SNAPIN, SNF8, SNRPD3, SNTA1, SNTB1, SNTB2, SNU13, SNX12, SNX3, SNX6, SOD1, SOD2, SOD3, SORBS1, SPAG9, SPEG, SPR, SPTA1, SPTAN1, SPTB, SPTBN1, SQOR, SQSTM1, SRI, SRL, SRP14, SRP9, SRSF1, SRSF9, SSB, SSBP1, ST13, STAM, STAT1, STBD1, STIM1, STIP1, STK24, STMN1, STRAP, STRN3, STUB1, STX4, STX8, STXBP3, SUB1, SUCLA2, SUCLG1, SUCLG2, SUGT1, SUMO2, SVIL, SYMPK, SYNC, SYNCRIP, SYNJ2BP, SYNM, SYNPO, SYNPO2, SYNPO2L, SYPL2, TACC2, TAF15, TAGLN, TAGLN2, TALDO1, TATDN1, TBC1D17, TBCA, TBCB, TBCC, TBCD, TCAP, TCP1, TDRD7, TF, TFAM, TGFBI, TGM2, THEM6, THTPA, TIMCC, TIMM13, TIMM44, TIMM50, TIMM8A, TIMM8B, TIMM9, TKT, TLN1, TLN2, TMED10, TMEM109, TMEM143, TMEM43, TMLHE, TMOD1, TMOD4, TMPO, TMT1A, TMX1, TNNC1, TNNC2, TNNI1, TNNI2, TNNT1, TNNT3, TNPO1, TNS1, TOLLIP, TOM1, TOM1L2, TOMM70, TPD52L2, TPI1, TPM1, TPM2, TPM3, TPP2, TPPP, TPPP3, TPR, TPSB2, TPT1, TRAP1, TRDN, TRIAP1, TRIM25, TRIM28, TRIM54, TRIM72, TRIP10, TRMT10C, TSLIG1, TST, TTN, TTR, TUBA1B, TUBA3C, TUBA4A, TUBA8, TUBB, TUBB2A, TUBB4B, TUBGCP3, TUFM, TXLNB, TXN, TXNDC12, TXNDC17, TXNL1, TXNRD1, UBA1, UBA3, UBA6, UBAC1, UBAP2L, UBE2M, UBE2N, UBE2V2, UBE3A, UBE4A, UBL4A, UBL5, UBR3, UBXN1, UCHL1, UCHL3, UFD1, UFL1, UFM1, UGDH, UGGT1, UGP2, UNC45B, UQCC1, UQCC2, UQCRB, UQCRC1, UQCRC2, UQCRFS1, UQCRH, USO1, USP14, USP15, USP24, USP47, USP5, USP7, UTRN, VAMP5, VAPA, VAPB, VARS1, VAT1, VBP1, VCL, VCP, VDAC1, VDAC2, VDAC3, VIM, VPS13C, VPS28, VPS35L, VPS4A, VTN, WARS1, WDR1, WDR77, XIRP1, XIRP2, XPNPEP1, XPO1, XRCC5, XRCC6, YARS1, YBX3, YWHAB, YWHAE, YWHAG, YWHAH, YWHAZ
